Paper: PMC5079771
Gene lists read by software from the paper's tables and supplementary files (Rummagene). Names were converted to human gene symbols, whatever the organism studied; row order is not kept.

Column: v1.xml-Table_1-Gene
Genes (5): DLK1 GAPDH MMP13 SERPINE1 TIMP1
